Paper: PMC11132115
Source: Rummagene, which extracts columns of genes from supplementary tables. Genes are given as human symbols even where the study used another organism, and not in the table's order.

Column: nihms-1985762.nxml-Table_1-Antigen
Genes (20): CDX2, EOMES, FOXA2, GATA3, HAND1, ISL1, LEF1, MIXL1, NANOG, OTX2, PRDM1, SMAD1, SMAD2, SNAI1, SOX17, SOX2, TBX6, TBXT, TFAP2C, YAP1
